Paper: PMC3224698
Source: Rummagene, which extracts columns of genes from supplementary tables. Genes are given as human symbols even where the study used another organism, and not in the table's order.

Column: 1471-2350-10-121.nxml--Gene
Caption: the ten regions tested did not show an AAV association, with P values between 0.**1**  Allele association testing in AAV of 11 SNPs at 10 lociPTPN22IFIH1CTLA4IL2CYP27B1ERBB3SH2B3CLEC16APTPN2CD226
Genes (10): CD226, CLEC16A, CTLA4, CYP27B1, ERBB3, IFIH1, IL2, PTPN2, PTPN22, SH2B3
